Paper: PMC3315725
Gene lists read by software from the paper's tables and supplementary files (Rummagene). Names were converted to human gene symbols, whatever the organism studied; row order is not kept.

Column: 1471-2164-13-17.nxml--Symbol
Caption: Sixteen of these **3**  Priming-related modulation of gene expression subsequent to an E. coli challenge after a short waiting periodPriming provokes a higher the expression level after an E. coli challenge of:CORO1A*CD55HLA-DQA1TGM3SLPILY6G6ECYP26A1DEFB4AHLA-DRAATP6V0A4Priming provokes a lower expression level after an E. coli challenge of:NOS2GBP2APOL3IL1BTIFATNFSF13BTMEM140GBP4LMO2RTP4
Genes (7): APOL3, ATP6V0A4, CYP26A1, LMO2, TGM3, TIFA, TMEM140
